Paper: PMC8953566
Source: Rummagene, which extracts columns of genes from supplementary tables. Genes are given as human symbols even where the study used another organism, and not in the table's order.

Column: nutrients-14-01175.nxml--Gene_Name
Caption: and M-CSF, the inflammatory enzyme cyclooxygenase-2 (COX-2), and the adhesion molecules VCAM-1 and ICAM-1 (**Table 3**)  GPE effect on the gene expression of inflammatory mediators in Caco-2 cells under inflammatory conditionsIL1BTNFCXCL10CSF1/MCSFPTGS2/COX-2VCAM1ICAM1
Genes (5): CXCL10, ICAM1, IL1B, TNF, VCAM1
